Source: Rummagene, which extracts columns of genes from supplementary tables. Genes are given as human symbols even where the study used another organism, and not in the table's order.

Genes (150): SERPINB5, RUNDC3B, UBD, PTGDR, C4BPB, CCR7, OLFM4, CXCL8, HEPACAM2, AQP8, SOSTDC1, NAAA, BCL2A1, CD177, CXCL11, ANXA1, CLDN8, MMP9, CDHR1, GBP5, PDZK1IP1, CTSK, SELL, TRPM6, C4BPA, PADI2, ALDOB, PLAU, TNC, KYNU, CFB, GUCA2B, CHI3L1, AQP9, CCL20, VIPR1, PECAM1, S100A8, C2, CHP2, HSD17B2, DMBT1, IDO1, CXCL1, MMP12, ANGPTL2, REG1B, GEM, IFITM3, SELP, OSMR, TIMP1, CXCL10, ENTPD5, DUOX2, CSF3R, BEST4, SATB2, HMGCS2, IFITM2, CCL11, CNTN3, CCL19, APOBEC3B, IL1RN, MMP1, HAVCR1, EXPH5, CXCR4, DUOXA2, SERPINA3, MMP10, REG1A, SRGN, ABCB1, REG4, CD27, CNTFR, WARS1, PI3, S100A12, TFF1, STC1, CEMIP, PLAAT4, MT1G, DEFA5, ADM, TSPAN7, BMP3, SELE, PLEK, GUCA2A, GNA15, IGFBP5, PCK1, ABCG2, CAPN13, IL1B, SLC6A14, VNN1, CCL18, S100P, TNIP3, CASP5, THBS2, CDC25B, SOCS3, MT1F, DHRS11, TMIGD1, MT1M, CFI, PHLPP2, STOM, CA1, NOS2, ADH1C, REG3A, PPARG, MAOA, LCN2, PIM2, LPCAT1, TRIM22, MMP3, LAX1, BGN, MNDA, MEP1A, CA7, CKB, CXCL6, G0S2, MMP7, SELENBP1, VNN2, CXCL13, NCF2, MT1H, S100A9, FMO5, BIRC3, SPP1, SLC26A2, SGK2, CXCL2, CWH43, TCN1, SPINK4
Column: peerj-07-8061-s001.doc-0-Symbol
Caption: Top 100 up-regulated and top 50 down-regulated genes in UC patients  Click here for additional data file

Paper: PMC6858811
